Paper: PMC4820352
Gene lists read by software from the paper's tables and supplementary files (Rummagene). Names were converted to human gene symbols, whatever the organism studied; row order is not kept.

Column: v1.xml-Table_1-Naïve_vs_Primed
Genes (25): A4GALT, ABCA1, ABCD1, AGL, ALPG, ASRGL1, B3GNT7, CA2, CDA, CHST2, GAD1, GALNT6, GPX2, MAN1C1, NDUFAB1, NNMT, NNT, OLAH, PYGB, SHMT1, SLC5A9, SLC7A7, SOAT1, UAP1L1, UPP1

Column: v1.xml-Table_1-Unnamed_1
Genes (25): AASS, ALDOC, B3GALT5, B3GAT1, CA14, CBR1, CLC, DNMT3B, DPYSL2, DPYSL3, GALNT3, HEPH, PCYT1B, PDE4B, PIPOX, PLA2G3, PLCH1, PTGIS, SEPHS1, SLC38A4, SLC38A5, SLC7A3, SLCO4A1, SMS, XYLT1

Column: v1.xml-Table_1-Unnamed_3
Genes (25): ALAS2, ATP1B2, DGKI, DNMT3A, DPYSL3, GUCY1A1, GYG2, HEPH, HMGCR, HMGCS1, IREB2, LOXL2, MAN1C1, MOXD1, MSMO1, OGDHL, PLCB4, RRM2, SLC27A6, SLC2A3, SQLE, SULT1E1, TK1, TUSC3, TYMS

Column: v1.xml-Table_1-Unnamed_4
Genes (25): CA4, CAT, CKB, CKMT2, COMT, COX4I2, COX6A2, COX7A1, COXFA4L2, CYP4B1, GGT5, GPT, GPX3, LPL, MAOA, MGLL, NDUFB7, NNMT, PDE2A, PLA2G2A, PTGDS, SLC1A3, SLC6A6, SLCO4A1, TYMP
